Gene lists read by software from the paper's tables and supplementary files (Rummagene). Names were converted to human gene symbols, whatever the organism studied; row order is not kept.

Genes (27): AKT3, CATSPERE, CEP170, CHML, CHRM3, CNST, COX20, DESI2, DRC8, EXO1, FH, FMN2, GREM2, HNRNPU, KIF26B, KMO, MAP1LC3C, OPN3, PLD5, RGS7, SCCPDH, SDCCAG8, SMYD3, SPMIP3, TFB2M, WDR64, ZBTB18
Column: JCLA-35-e23971-s002.xls-protein_coding_genes-ADSS
Caption: genes and 9 pathogenic genes in the region of microdeletion in case 8 (Table **S2**)  Table S2  Click here for additional data file

Genes (8): CHRM3, COX20, FH, FMN2, GREM2, HNRNPU, SDCCAG8, ZBTB18
Column: JCLA-35-e23971-s002.xls-pathogenic_genes-AKT3
Caption: genes and 9 pathogenic genes in the region of microdeletion in case 8 (Table **S2**)  Table S2  Click here for additional data file

Genes (314): ACADVL, ACAP1, ADORA2B, ADPRM, AIPL1, AKAP10, ALDH3A1, ALDH3A2, ALKBH5, ALOX12, ALOX12B, ALOX15, ALOX15B, ALOXE3, ANKFY1, ARHGAP44, ARHGEF15, ARRB2, ASGR1, ASGR2, ASPA, ATP1B2, ATP2A3, ATPAF2, AURKB, B9D1, BACC1, BCL6B, BHLHA9, BORCS6, C17orf100, C17orf107, C1QBP, CAMKK1, CAMTA2, CCDC144A, CCDC42, CD68, CDRT15, CDRT15L2, CDRT4, CENPV, CFAP52, CHD3, CHRNB1, CHRNE, CLDN7, CLEC10A, CLUH, CNTROB, COPS3, COX10, CRK, CTC1, CTDNEP1, CTNS, CXCL16, CYB5D1, CYB5D2, DERL2, DHRS7B, DHRS7C, DHX33, DLG4, DNAH2, DNAH9, DOC2B, DPH1, DRC3, DRG2, DVL2, EFNB3, EIF4A1, EIF5A, ELAC2, ELP5, EMC6, ENO3, EPN2, EVPLL, FBXO39, FBXW10, FBXW10B, FGF11, FLCN, FLII, FXR2, GABARAP, GAS7, GEMIN4, GGT6, GID4, GLOD4, GLP2R, GLTPD2, GP1BA, GPS2, GRAP, GRAPL, GUCY2D, HASPIN, HES7, HIC1, HS3ST3A1, HS3ST3B1, INCA1, INPP5K, ITGAE, KCNAB3, KCNJ12, KCTD11, KDM6B, KIAA0753, KIF1C, KRABD2, LGALS9B, LGALS9C, LIAT1, LLGL1, LRRC75A, MAP2K3, MAP2K4, MAPK7, MED11, MED31, MED9, METTL16, MFAP4, MFSD6L, MIEF2, MINK1, MIS12, MNT, MPDU1, MPRIP, MRM3, MYBBP1A, MYH1, MYH10, MYH13, MYH2, MYH3, MYH4, MYH8, MYO15A, MYO1C, MYOCD, NAA38, NATD1, NCBP3, NCOR1, NDEL1, NEURL4, NLGN2, NLRP1, NT5M, NTN1, NUP88, NXN, ODF4, OR1A1, OR1A2, OR1D2, OR1D5, OR1E1, OR1E2, OR1G1, OR3A1, OR3A2, OR3A3, OVCA2, P2RX1, P2RX5, PAFAH1B1, PELP1, PEMT, PER1, PFAS, PFN1, PHF23, PIGL, PIK3R5, PIK3R6, PIMREG, PIRT, PITPNA, PITPNM3, PLD2, PLD6, PMP22, POLR2A, PRPF8, PRPSAP2, PSMB6, RABEP1, RAI1, RANGRF, RAP1GAP2, RASD1, RCVRN, RFLNB, RILP, RNASEK, RNF112, RNF167, RNF222, RPA1, RPAIN, RPH3AL, RPL26, RTN4RL1, SACK1G, SAT2, SCARF1, SCIMP, SCO1, SENP3, SERPINF1, SERPINF2, SGSM2, SHBG, SHISA6, SHMT1, SHPK, SLC13A5, SLC16A11, SLC16A13, SLC25A11, SLC25A35, SLC2A4, SLC35G6, SLC43A2, SLC47A1, SLC47A2, SLC52A1, SLC5A10, SMCR8, SMG6, SMTNL2, SMYD4, SOX15, SPAG7, SPATA22, SPDYE4, SPECC1, SPEM1, SPEM2, SPNS2, SPNS3, SREBF1, SRR, STX8, TAX1BP3, TBC1D26, TBC1D28, TEKT1, TEKT3, TIMM22, TLCD2, TLCD3A, TM4SF5, TMEM102, TMEM107, TMEM11, TMEM220, TMEM256, TMEM88, TMEM95, TNFRSF13B, TNFSF12, TNFSF12-TNFSF13, TNFSF13, TNK1, TOM1L2, TOP3A, TP53, TRAPPC1, TRARG1, TRIM16, TRPV1, TRPV2, TRPV3, TSR1, TTC19, TVP23B, TVP23C, TVP23C-CDRT4, TXNDC17, UBB, UBE2G1, ULK2, USP22, USP43, USP6, VAMP2, VMO1, VPS53, WDR81, WRAP53, WSCD1, XAF1, YBX2, YWHAE, ZBTB4, ZFP3, ZMYND15, ZNF18, ZNF232, ZNF286A, ZNF287, ZNF594, ZNF624, ZSWIM7, ZZEF1
Column: JCLA-35-e23971-s001.xls-protein_coding_genes-ABR
Caption: Further analysis showed 322 protein coding genes and 72 pathogenic genes (Table **S1**)  Table S1  Click here for additional data file

Genes (71): AIPL1, AKAP10, ALDH3A2, ALOX12B, ALOXE3, ASPA, ATPAF2, B9D1, BHLHA9, C1QBP, CHD3, CHRNB1, CHRNE, COX10, CTC1, CTNS, DLG4, DNAH9, DPH1, ELAC2, ENO3, FLCN, GEMIN4, GP1BA, GRAP, GUCY2D, HES7, INPP5K, KDM6B, KIAA0753, KIF1C, MPDU1, MYH2, MYH3, MYH8, MYO15A, MYOCD, NLRP1, NTN1, NUP88, NXN, PAFAH1B1, PFN1, PIGL, PIK3R5, PITPNM3, PMP22, POLR2A, PRPF8, RAI1, RPL26, SCO1, SERPINF1, SERPINF2, SHPK, SLC13A5, SLC25A11, SLC52A1, SPNS2, TIMM22, TMEM107, TNFRSF13B, TOP3A, TP53, TRPV3, TTC19, VAMP2, VPS53, WDR81, WRAP53, ZMYND15
Column: JCLA-35-e23971-s001.xls-pathogenic_genes-ACADVL
Caption: Further analysis showed 322 protein coding genes and 72 pathogenic genes (Table **S1**)  Table S1  Click here for additional data file

Paper: PMC8605137
